Paper: PMC6625397
Gene lists read by software from the paper's tables and supplementary files (Rummagene). Names were converted to human gene symbols, whatever the organism studied; row order is not kept.

Column: mmr-20-02-1819.nxml--Gene_name
Caption: that OECs expressed 9,821 genes (Fig. 2C) and 45 important genes are listed in **Table I**  Genes with significant expression differenceIGFL2IGF1IGFALSFGF19EGFRCNTFFGF17TGFB1TGFB2TGFBR2IGF2BP2FGFRL1FGFR1OPFGFR1TGFB1I1FGF8NGFRAP1L1FGF3PDGFRAPDGFAFGF23TGFBIEGFL11FGF9FGFR2FGF11VEGFEGFPIGFIGFBP5FGFR3IGFBPL1FGF22FGF13FGFR1OP2
Genes (35): IGFBPL1 CEP43 FGF8 TGFB2 EGFR FGF9 TGFB1 FGFR3 IGFL2 FGFR2 FGF17 PIGF TGFBI VEGFA TGFB1I1 FGF13 IGFBP5 CNTF FGF11 FGF19 PDGFA IGF1 BEX5 IGFALS FGFRL1 FGF3 IGF2BP2 TGFBR2 PDGFRA FGFR1 EYS FGFR1OP2 FGF22 FGF23 EGF
